Paper: PMC12536914
Gene lists read by software from the paper's tables and supplementary files (Rummagene). Names were converted to human gene symbols, whatever the organism studied; row order is not kept.

Column: qzae042.nxml-Table_1-Dataset
Genes (9): MPO ROBO4 INPP5J HOXB5 FANCE DNAJC21 ZFP36L2 GPC2 JUND
